Paper: PMC12016958
Source: Rummagene, which extracts columns of genes from supplementary tables. Genes are given as human symbols even where the study used another organism, and not in the table's order.

Column: 8865503.f1.xlsx-Suppl_Table_1_-_RTqPCR_primers-Supplementary_Table_1_Description_of_primer_sequences_used_for_swine_immune_genes_transcriptional_analysis_by_RT-qPCR
Genes (8): CD36, DEFA1, IL10, IL22, IL4, IL6, MUC2, TFF2
